Paper: PMC10102024
Gene lists read by software from the paper's tables and supplementary files (Rummagene). Names were converted to human gene symbols, whatever the organism studied; row order is not kept.

Column: 10620_2022_7751_MOESM5_ESM.docx-0-Marker
Caption: Supplementary file5 (DOCX 19 kb)
Genes (24): AHR, CCR10, CCR8, CD19, CD2, CD27, CD3D, CD3E, CD4, CD79A, CD8A, CD8B, CXCR3, CXCR5, FOXP3, GATA3, ICOS, IRF4, SPI1, STAT1, STAT3, STAT4, STAT6, TGFBR2
